Paper: PMC4437475
Source: Rummagene, which extracts columns of genes from supplementary tables. Genes are given as human symbols even where the study used another organism, and not in the table's order.

Column: mmc1.pdf-1-SYMBOL; mmc2.pdf-12-SYMBOL
Caption: Document S1. Supplemental Experimental Procedures, Figures S1 and S2, and Tables S1–S6
Genes (24): ATP13A2, ATXN2, BST1, EIF4G1, FBXO7, FGF20, GAK, GBA1, GIGYF2, GPNMB, HTRA2, MC1R, MCCC1, PARK7, PDXK, PINK1, PM20D1, RAB25, SETD1A, SNCA, STK39, TBP, UCHL1, VPS35

Column: mmc1.pdf-3-ND1; mmc2.pdf-14-ND1
Caption: Document S1. Supplemental Experimental Procedures, Figures S1 and S2, and Tables S1–S6
Genes (23): COXFA4, COXFA4L2, MT-ND2, MT-ND3, MT-ND4, MT-ND4L, MT-ND5, MT-ND6, NDUFA1, NDUFA10, NDUFA11, NDUFA12, NDUFA13, NDUFA2, NDUFA3, NDUFA5, NDUFA6, NDUFA7, NDUFA8, NDUFA9, NDUFAB1, NDUFAF1, NDUFAF2

Column: mmc1.pdf-3-NDUFB1; mmc2.pdf-14-NDUFB1
Caption: Document S1. Supplemental Experimental Procedures, Figures S1 and S2, and Tables S1–S6
Genes (23): NDUFB10, NDUFB11, NDUFB2, NDUFB3, NDUFB4, NDUFB5, NDUFB6, NDUFB7, NDUFB8, NDUFB9, NDUFC1, NDUFC2, NDUFS1, NDUFS2, NDUFS3, NDUFS4, NDUFS5, NDUFS6, NDUFS7, NDUFS8, NDUFV1, NDUFV2, NDUFV3

Column: mmc1.pdf-3-CO2; mmc2.pdf-14-CO2
Caption: Document S1. Supplemental Experimental Procedures, Figures S1 and S2, and Tables S1–S6
Genes (20): COX10, COX11, COX15, COX16, COX17, COX18, COX19, COX4I1, COX4I2, COX5A, COX5B, COX6A1, COX6A2, COX6B1, COX6B2, COX6C, COX7A1, COX7A2, COX7A2L, EMC8

Column: mmc1.pdf-3-COX7B2; mmc2.pdf-14-COX7B2
Caption: Document S1. Supplemental Experimental Procedures, Figures S1 and S2, and Tables S1–S6
Genes (23): ATP10A, ATP10B, ATP10D, ATP11A, ATP11B, ATP11C, ATP12A, ATP13A1, ATP13A2, ATP13A3, ATP13A4, ATP13A5, ATP1A1, ATP1A2, ATP1A3, ATP1A4, ATP1B1, ATP1B2, COX7C, COX8A, COX8C, MT-ATP6, MT-ATP8

Column: mmc1.pdf-3-ATP1B4; mmc2.pdf-14-ATP1B4
Caption: Document S1. Supplemental Experimental Procedures, Figures S1 and S2, and Tables S1–S6
Genes (22): ATP2A1, ATP2A2, ATP2A3, ATP2B1, ATP2B2, ATP2B3, ATP2B4, ATP2C1, ATP2C2, ATP4A, ATP4B, ATP5F1A, ATP5F1B, ATP5F1C, ATP5F1D, ATP5F1E, ATP5MC1, ATP5MC2, ATP5MC3, ATP5ME, ATP5PB, ATP5PD

Column: mmc1.pdf-3-ATP5J; mmc2.pdf-14-ATP5J
Caption: Document S1. Supplemental Experimental Procedures, Figures S1 and S2, and Tables S1–S6
Genes (22): ATP5MF, ATP5MG, ATP5PO, ATP6AP1, ATP6AP2, ATP6V0A1, ATP6V0A2, ATP6V0A4, ATP6V0B, ATP6V0C, ATP6V0D1, ATP6V0D2, ATP6V0E1, ATP6V0E2, ATP6V1A, ATP6V1B1, ATP6V1B2, ATP6V1C1, ATP6V1C2, ATP6V1D, DMAC2, DMAC2L

Column: mmc1.pdf-3-ATP6V1E1; mmc2.pdf-14-ATP6V1E1
Caption: Document S1. Supplemental Experimental Procedures, Figures S1 and S2, and Tables S1–S6
Genes (23): ATP5IF1, ATP6V1E2, ATP6V1F, ATP6V1G1, ATP6V1G2, ATP6V1G3, ATP6V1H, ATP7A, ATP7B, ATP8A1, ATP8A2, ATP8B1, ATP8B2, ATP8B3, ATP8B4, ATP9A, ATP9B, ATPAF1, ATPAF2, CARNS1, CTU1, DPH6, GPN2

Column: mmc1.pdf-3-UQCC; mmc2.pdf-14-UQCC
Caption: Document S1. Supplemental Experimental Procedures, Figures S1 and S2, and Tables S1–S6
Genes (20): CYC1, GSK3A, GSK3B, SDHA, SDHAF1, SDHAF2, SDHB, SDHC, SDHD, UCP1, UCP2, UCP3, UQCR11, UQCRB, UQCRC1, UQCRC2, UQCRFS1, UQCRH, UQCRHL, UQCRQ

Column: mmc1.pdf-4-SLC25A31; mmc2.pdf-15-SLC25A31
Caption: Document S1. Supplemental Experimental Procedures, Figures S1 and S2, and Tables S1–S6
Genes (26): AVEN, CARD10, CARD11, CARD14, CARD16, CARD18, CARD6, CARD8, CARD9, CASKIN2, CASP1, CASP10, CASP12, CASP14, CASP2, CASP3, CASP4, CASP5, PPID, SLC25A4, SLC25A5, SLC25A6, VCY1B, VDAC1, VDAC2, VDAC3

Column: mmc1.pdf-4-BCL7B; mmc2.pdf-15-BCL7B
Caption: Document S1. Supplemental Experimental Procedures, Figures S1 and S2, and Tables S1–S6
Genes (24): BAD, BAG1, BAG2, BAG3, BAG4, BAG5, BCL7C, BCL9, BCL9L, BCLAF1, BID, GABPB1, GABPB2, HRK, KEAP1, MTERF1, MTERF2, MTERF3, MTERF4, POLRMT, PPARG, PPARGC1A, PPARGC1B, TFAM

Column: mmc1.pdf-4-PARK7; mmc2.pdf-15-PARK7
Caption: Document S1. Supplemental Experimental Procedures, Figures S1 and S2, and Tables S1–S6
Genes (27): AMBRA1, ATP13A2, BECN1, BECN2, BLOC1S1, BLOC1S2, BLOC1S3, GATD1, LAMP1, LAMP2, LAMP3, LAPTM4A, LAPTM4B, LAPTM5, LRRK2, LYST, NPC1, NPC1L1, NR4A2, PACRG, PACRGL, PINK1, SNCA, SNCAIP, SNCB, SNCG, UCHL1

Column: mmc1.pdf-4-ATP6V0A4; mmc2.pdf-15-ATP6V0A4
Caption: Document S1. Supplemental Experimental Procedures, Figures S1 and S2, and Tables S1–S6
Genes (27): ATP6V0B, ATP6V0C, ATP6V0D1, ATP6V0D2, ATP6V0E1, ATP6V0E2, ATP6V1A, ATP6V1B1, ATP6V1B2, ATP6V1C1, ATP6V1C2, ATP6V1D, ATP6V1E1, ATP6V1E2, ATP6V1F, ATP6V1G1, ATP6V1G2, ATP6V1G3, ATP6V1H, MMP1, MMP10, MMP11, MMP12, MMP13, MMP14, MMP15, MMP16

Column: mmc1.pdf-4-GCM1; mmc2.pdf-15-GCM1
Caption: Document S1. Supplemental Experimental Procedures, Figures S1 and S2, and Tables S1–S6
Genes (14): ALOX5AP, CACYBP, CDK11B, CDK5R2, DRD3, ELAVL2, FADS2, FOXS1, GNAQ, HRK, INPP5D, ISLR2, LSM11, PPDPF

Column: mmc1.pdf-4-SNORD25; mmc2.pdf-15-SNORD25
Caption: Document S1. Supplemental Experimental Procedures, Figures S1 and S2, and Tables S1–S6
Genes (18): BLOC1S2, CDC42EP1, DPF1, GUCY1A2, HIP1R, KMT5B, NGFR, NOVA2, POGZ, PRKAR1B, RBM18, SCAND1, SDK2, SESN3, SRCAP, STT3B, TBX2, ZBTB11

Column: mmc1.pdf-6-SYMBOL; mmc2.pdf-17-SYMBOL
Caption: Document S1. Supplemental Experimental Procedures, Figures S1 and S2, and Tables S1–S6
Genes (8): BLOC1S1, CDK5R2, COX11, DPF1, GATD1, NDUFB1, NPAS4, NR4A2

Column: mmc1.pdf-64-SCAND1; mmc2.pdf-75-SCAND1
Caption: Document S1. Supplemental Experimental Procedures, Figures S1 and S2, and Tables S1–S6
Genes (24): ATF3, ATF5, ATG16L2, ATP10B, ATP5F1D, BCL11B, CARD10, CDKN1A, CRYAB, EPHA2, HERC5, HMOX1, IL12A, ISG20, ISLR2, ITGA5, LAMP3, MMP10, NAMPT, NDUFB7, NEU1, PMAIP1, PRKAR1B, TNFRSF12A

Column: mmc1.pdf-65-GNAQ; mmc2.pdf-76-GNAQ
Caption: Document S1. Supplemental Experimental Procedures, Figures S1 and S2, and Tables S1–S6
Genes (26): ATF2, ATG4C, ATP1B1, ATP5F1C, ATP5F1E, ATP7A, BCL11B, BLOC1S2, CACYBP, COX17, COX6B1, COX7B, ELAVL2, HRK, NAMPT, NDUFA12, NDUFB6, NFE2L2, PPARGC1A, PPID, PSMC4, SLC25A36, SNCA, STT3B, UQCRB, UQCRH

Column: mmc1.pdf-66-COX5B; mmc2.pdf-77-COX5B
Caption: Document S1. Supplemental Experimental Procedures, Figures S1 and S2, and Tables S1–S6
Genes (20): ATG9A, ATP13A1, ATP13A2, ATP9B, C1QTNF4, CDC34, COX19, DPF1, GSK3B, HIP1R, IER5L, LRRC4B, MMP15, NACC2, NDUFV1, NOVA2, SDHA, SH2B2, UBTD1, UQCRC1

Column: mmc1.pdf-67-LOC644284; mmc2.pdf-78-LOC644284
Caption: Document S1. Supplemental Experimental Procedures, Figures S1 and S2, and Tables S1–S6
Genes (7): ATG4D, CTU1, ISLR2, ITGA5, MMP23B, POLRMT, UCP2
